Gene lists read by software from the paper's tables and supplementary files (Rummagene). Names were converted to human gene symbols, whatever the organism studied; row order is not kept.

Genes (9): EP400, BPTF, HCFC1, ZHX3, TOX4, TAF9, LPP, MIDEAS, ATF7IP
Column: ac2c04779.nxml--gene_name
Caption: were found to be co-translationally glycosylated (Table S3), and some examples are listed in **Table 1**  Some Example Transcription Factors with Co-translational O-GlcNAcylation Identified in This WorkaTOX4HCFC1BPTFTAF9ELMSAN1ATF7IPLPPEP400ZHX3

Genes (883): HOXA5, EDC3, NUP153, TSC22D1, TACC3, NCBP1, BRD8, ATF7IP, SLC12A9, ANKRD17, NFRKB, LRPAP1, TANC1, ZC3H14, ZHX1, CGREF1, MOB4, IRF2BP1, LPP, NSUN2, FAF2, NOP56, MIMS2, HIVEP2, PRKDC, CTCF, ZFHX3, BCOR, ANKHD1, AKAP13, TOM1L2, OGA, ELP1, GPD2, DIAPH1, NACC1, FOXK1, PRR12, GDPD3, CHMP5, AKAP9, HS1BP3, SFPQ, UBE2V1, PUM2, CTSD, VRK3, SYNPO2, ATXN2, PRSS23, TMOD3, MYH9, NCK1, ERC1, ANXA7, TBC1D9B, TAB2, DCTN4, LMO7, ESS2, TDRKH, TEAD3, SOX13, EEF1G, PAPOLA, MICALL2, KLHDC4, FAM120A, NUFIP2, ARHGEF5, GMEB1, TPD52L2, HCFC1, SMOC1, PRRC2B, TXLNG, BCL9L, DSP, GOLGA5, GALNT2, CBLL1, MATR3, PRKCD, LRBA, SPINK5, ATXN1, NT5C2, COG7, ZBTB21, MAVS, ANK3, ADO, CIC, SOX2, TUBA3C, MPZL1, B3GALNT1, SYTL2, NUP35, TXNDC12, FAM120C, IRS1, PRKD2, ZFPL1, OTUD4, HNRNPL, GFPT1, MLLT10, NAA16, DYNC1LI1, NEDD1, PRPF38B, NCOR2, PGRMC1, NUP107, TSEN15, HIPK1, HEATR6, ATP2C1, FOXP1, DICER1, RUFY1, RREB1, DDX42, CNPY3, GOLGA3, MAP4, PHF21A, TXNDC5, MYBBP1A, NAA10, ZFR, STAT1, AHDC1, NCOA3, TMEM209, MKI67, BET1, EVC, COIL, SRRM2, DNAJC1, MGAT2, FAM8A1, BIRC6, HSD17B10, MIA3, GPR173, PSME3, RACGAP1, SART1, CMTR1, ZC3H11A, MVD, RPS6KB1, AMPD2, BPNT1, TRIM26, TPR, VCPIP1, VDAC3, TRIM33, PRMT1, LMNA, PES1, PPM1D, C1RL, SEC24A, HELZ, ANAPC5, TERB1, GAPVD1, ZNF512, RFX1, OSGEPL1, AVL9, LRRC59, ZNF592, TFRC, PREX1, DNAJC17, SEC24B, PICALM, NHSL3, TASOR2, TNPO3, UBAP2, TBL1X, TAPT1, DTX3L, LARP4B, GLCCI1, CDK14, ARHGAP35, SUPT6H, GATA2, PPP2R1A, SPART, ARFGAP1, ARHGEF2, DCK, PTPN23, AHCY, MAML1, HSPH1, U2SURP, BZW2, TMPO, TRAPPC12, STK10, ZNF362, SLC4A1AP, DLGAP4, FKBP15, ALG13, FUBP3, TAF6, NUCB2, DIDO1, ZHX3, YEATS2, STK24, PTPN1, CCM2, CEBPB, KRT18, RSBN1, ARID2, PRKCSH, ARID1A, TET3, FAM193A, ZFHX4, STAP2, ZNF770, YES1, AFTPH, CUX1, MLXIP, MAX, STAU1, SDC4, HNRNPA2B1, C19orf47, GRSF1, RPRD2, JUND, GPHN, CARD19, NIPBL, PRR14, AIMP2, CHPF2, CAMLG, GRHL2, INPP4B, SRP68, BUB3, PLRG1, CUL4B, CLN3, SBNO1, MAP1B, SMG7, PPM1G, CBL, FOXO3, N4BP1, LTBP1, AKAP8, TEX2, MARK3, TRIP11, RBM27, GTF2I, UBR4, CBX5, PYGB, RBM12, TOB2, TFE3, USP10, CAST, TSKU, VRK1, RRP1, VPS11, ZNF512B, EWSR1, YLPM1, UBN2, SCYL1, RBM10, XRCC1, GATA4, KNOP1, PPP1R12A, TAF9B, EMSY, EDC4, PSME1, MCMBP, SF3A3, TANC2, WNK1, ZNF24, OTULIN, ATXN1L, TRUB1, DNPEP, ESYT1, COQ3, NCOR1, TAB1, BAK1, BPTF, XPO5, DPH2, PTBP1, ZCCHC8, SCML2, BAG3, BLVRA, ERP44, SCLY, CAD, GIGYF2, PELP1, RPS2, HSPBP1, ZMYND8, GOLPH3L, TP53BP1, TOX4, CACUL1, HDHD5, FOXC1, RSRC1, HYOU1, GATAD2A, PHACTR4, EPRS1, CPSF6, WASHC2A, LIN54, TASOR, INF2, PDLIM1, ZW10, GRPEL1, RGPD3, BOLA1, PRORP, CDK12, QSOX1, GSE1, PUM1, TSPYL5, CDKN2AIP, ZNF318, GATAD2B, PAXBP1, ATP6V1A, TAP2, MEPCE, MBOAT7, ASXL2, SEMA3G, JUP, TNRC6B, CASZ1, SPINT2, SAP30BP, ACD, SRGAP1, CNOT12, CNOT2, NFIA, CASP6, TROAP, HSPA4L, MTMR1, HADHA, RBM26, GFRA1, ARMCX3, C6orf132, DDX24, SEC31A, UBXN4, COMT, VEZF1, BAZ2B, GMEB2, SYNJ1, RASA3, ATF7, KMT2C, KCTD18, DNM1L, NOP58, USO1, RANBP2, TBL3, UBE4A, ATF1, EIF3D, ATXN7L3B, GIT2, BORCS6, NUDCD1, PHAX, CBX3, PDS5A, TMEM192, GART, HPRT1, MTDH, CAAP1, PSAP, ZFAND2B, SNTB2, TLE3, ALDOA, MGME1, RGS9, USP15, LCOR, MGA, CNOT4, EEF2, ZNRD2, KCNK1, BMS1, PODXL, FASN, STIM2, ABCF3, GMPS, STX17, SPATS2L, AHCTF1, EPPK1, NCOA6, PCBP1, SLC25A13, TSC22D2, CKAP5, GOLGB1, ASCC3, PCYT1A, TRMT10C, WAPL, TSN, ZNF148, SASS6, SMNDC1, ZNF507, PTPN12, SH3GL1, EPB41L1, XRN2, ATF2, YTHDF3, MRPL39, NT5DC1, CRTC3, ARRB1, PNKD, MEF2A, LIMD1, TCF25, HTATSF1, DMAP1, RPTOR, LASP1, STIP1, PCNP, NFKB1, GIT1, AGFG2, GNB2, PSMD12, SPTBN2, RIF1, DDB2, TAF4B, MMS19, MROH1, GRP, XYLT2, HNF4A, CEP44, EPC2, RPL10, TNK2, ARNT, CLINT1, STAT3, AAK1, MAFK, SLK, PPP6R1, MRTFB, HAUS6, STRBP, ANAPC1, ARFGAP3, MAP3K6, CLIP1, METTL13, IBA57, IFIT3, TCF20, TCEAL4, WAC, GSTM4, NFIB, MED15, EXOC6B, FHIP2A, ITSN2, SNRPA, POU2F1, SUCLG2, PHF12, ELF2, RTN4, PPP5C, AKR1A1, ROGDI, LARP1, ACLY, UTRN, MED14, NCOA5, SVIL, CACYBP, ZC3H4, PRDX3, UBE3A, SEL1L, YTHDF1, RBM12B, JMJD1C, TLE4, SPTBN1, COL1A2, FOSL2, SETD1A, SCRN1, NAV2, HSPB1, UBR7, KMT2D, POP1, TTC1, ADRM1, TNRC6A, RPLP0, TPRN, FLAD1, KMT2A, HTT, KHSRP, PARD6B, PROSER1, OSBPL2, PEX11B, ZNF462, RBM14, UNC45A, MRM3, EIF2B4, ICA1, TK1, AKAP8L, NCAPD2, HLA-A, HNRNPR, KDM3B, DOCK5, PPP1R3D, ADNP, BAG6, TAF9, MAN1B1, HIVEP1, PLIN3, AP1G1, AKT2, CNOT10, GATA3, RSRC2, BCAS1, SPAG7, RPLP1, NOC3L, LRRFIP1, WDR4, EP300, SLC7A1, STOML2, TOR1AIP2, CREBBP, SP2, ARF4, DNAJC14, AHNAK, SRCAP, NRBP1, RRP12, CHD4, NBAS, EIF3M, CAPN7, DYNC1H1, SMCHD1, CCDC120, HMOX2, RPL18A, CTTN, DDX17, XPO1, CSRP1, IRGQ, KRI1, DNMT1, SNU13, QSER1, SPEN, PDLIM5, SRPRB, STAT5B, OCIAD2, RPN1, YIF1B, MUC5B, GCN1, MAPKAPK3, USP29, PGRMC2, ARID3A, APTX, DHX36, OXR1, PCBP3, ATAD2, SMPD2, GBF1, HSPA4, ZNF281, SUPT5H, HUWE1, GRHL1, RRP1B, SH3RF1, KRT19, CAPZB, TBX2, SLC22A7, ARFGAP2, GTF3C1, CAMSAP2, HACL2, LRWD1, QRICH1, PLEKHA5, NFKB2, ACTN1, FOXA1, KDM6A, HNRNPF, FIP1L1, BCL7B, FLYWCH2, RC3H2, ASMTL, SUGP1, MECP2, NUMA1, FITM2, BBX, RARS2, MCCC2, PI4KB, KANSL3, EGR1, RTF1, HDAC1, PCF11, GMPR2, SURF6, PML, USP7, FNBP4, DNMBP, POF1B, SEC16A, PMPCB, SHTN1, TRAF2, PPP1R12B, ENG, AGO2, TUBGCP2, NFATC2, CBX8, INPPL1, NUDT8, LEMD3, TTC39A, OAS3, PCDHAC1, XRN1, RRS1, CDV3, LCN2, PRAG1, TOE1, CANX, BCCIP, PHC3, ZNF687, MSRB2, EPB41L2, MEF2D, SHANK2, CAMSAP3, EMD, SRP9, TNRC6C, NR3C1, ZHX2, FARSB, SCAF8, POM121C, AKAP1, LIN28A, CXorf38, ATG16L1, BAZ1B, LDLR, CREB1, NVL, RANBP1, MUC1, SH3BP1, ADAR, OVCA2, POGZ, WNK2, NR2F6, NUCB1, SLC19A1, HGH1, ERLIN2, GOLGA4, IRF2BPL, MITF, PTPRK, FLNA, SFN, RRBP1, AKAP11, SNX27, SPTLC1, ACIN1, SIX4, IRF2BP2, TRIM25, PSMD2, CAPZA2, COBLL1, RAB5C, TLE1, MYT1L, BCL9, MCM3AP, EXOSC10, RFX5, FLNB, STK39, ELAC2, CFL1, UBQLN2, SEC13, SACK1B, CPD, NIFK, TMEM175, TMLHE, KRT8, HNRNPA1, ITGB4, GABPA, NAA15, COG3, PITHD1, JUNB, COPB1, WIPF2, HGS, EIF5A, AGFG1, PXN, CRTC2, DDX20, UTP6, SARNP, NUP214, MTMR12, TRMT1L, ANLN, RAE1, PIGX, XXYLT1, EIF4G1, MPHOSPH10, ENAH, RBMXL1, NASP, ANKRD40, CNOT1, SON, RAPH1, BOP1, TBC1D5, ALMS1, FRS2, CTSH, MIDEAS, FOXK2, VPS13B, PLPBP, ATAD1, TRPM6, TAF4, VDAC2, LANCL2, USP32, ZNF219, GOLGA2, SCYL2, HECTD1, ZYX, SKIC2, HK1, EPS15, ADK, MACO1, PRDX1, TRIP6, CORO1C, PRCC, AGRN, CHD8, UBAP2L, FTSJ3, HCFC2, RBM7, EIF4G3, GSTM3, PRRC2C, LAGE3, CD80, SAMHD1, TSEN54, YAP1, CAPRIN1, CDK8, ZNF638, RPP30, SIPA1L1, ELF1, TUBA1B, UBN1, ANO6, CDK13, ARID1B, CEP170B, EP400, ARHGEF7
Column: ac2c04779_si_006.xlsx-Sheet1-Unnamed_1
Caption: ac2c04779_si_006.xlsx

Genes (138): PLEKHA5, LPP, CAD, STAT1, CANX, ZHX2, CLIP1, SYNJ1, CLINT1, ATP6V1A, RFX5, ATXN1, POGZ, KDM6A, FNBP4, FTSJ3, GSK3B, CIC, NCOA5, PDLIM5, BPTF, CTNND2, RBM12, CACUL1, RGPD3, TAB1, NUP214, NIFK, HYOU1, HNRNPU, ZHX3, ZNF687, HCFC1, ANK3, ELF1, GMPR2, TOX4, ATF7IP, LMO7, LARP4B, GEMIN5, FIP1L1, SFSWAP, VDAC2, NFYC, PML, CBL, GATAD2B, CTTN, RBM27, TASOR2, ZFR, MKI67, LMNA, MGA, MIDEAS, ELF2, TRIM72, CCSER2, PABPC4, TAF9, EP400, TMPO, ATF7, TPRN, GATAD2A, MAVS, LIN54, ADNP, COMT, HSPB1, OPA1, AHNAK, FASN, KRT8, NPEPPS, DPYSL2, MTDH, SRRM2, QKI, SDK2, SON, HSPH1, TAB2, ZC3H14, NUP153, QSER1, RTF1, IRF2BP2, EIF4G1, YTHDF3, TAF4, PRRC2B, SUPT6H, TMEM192, ANKRD17, DSP, GIGYF2, SPEN, RRP1B, EMSY, LAGE3, YTHDF1, NUCB2, IRS1, SH3RF1, SPART, TTN, BOP1, PRRC2C, ADRM1, PLIN3, NFRKB, MATR3, CUX1, NCOA6, BMI1, PRKCSH, NCOA3, WNK1, MAFK, RBM14, TRIM33, MAP4, DOCK5, SMG7, SIX4, KRT19, UBN2, FOXK2, RANBP2, PEX11B, PHC3, ZFYVE16, NCOR2, ZYX, STAM2, JMJD1C
Column: ac2c04779_si_005.xlsx-Sheet1-Unnamed_1
Caption: ac2c04779_si_005.xlsx

Genes (64): NFYC, ARID1B, MTDH, HNRNPU, NCOA3, TAF4, SUPT6H, ADNP, MIDEAS, RFX5, ATF1, NCOR2, KRT13, SON, PCBP1, NFRKB, DSP, CDK8, NCOA6, MGA, ELF1, TAB2, HCFC1, BMI1, LIN54, NCOR1, GATAD2A, TAF9, MAFK, MATR3, ZFR, CIC, ZBTB21, ZNF687, KLF4, ATF7IP, TOX4, MRTFB, TAB1, GMEB2, FOXK2, SIX4, LARP4B, EP400, ZHX2, POGZ, ZHX3, ZC3H14, ELF2, TEAD3, NCOA5, GATAD2B, TRIM33, ARID2, ATF7, LPP, SPEN, BPTF, RBM27, STAT1, PML, CBL, MAVS, CUX1
Column: ac2c04779_si_004.xlsx-Sheet2-Unnamed_2
Caption: ac2c04779_si_004.xlsx

Genes (180): GEMIN5, NCOA5, GATAD2A, ANKRD17, YEATS2, JMJD1C, ATXN1, ATF7IP, TAB1, GMEB2, HYOU1, NEDD1, GIGYF2, TRIM72, TMEM192, MTDH, BPTF, ZBTB21, OPA1, ARID2, MRTFB, ATF1, PRRC2B, SPEN, CIC, KLF4, ITPRID2, STAM2, LMNA, ECT2, NFYC, LARP4B, EP400, BOP1, KHSRP, CDK8, LIN54, CLINT1, HSPH1, CTNND2, EIF4B, SYNJ1, LRIF1, LAGE3, MKI67, PLEKHA5, DPYSL2, ZNF687, HSPB1, GSK3B, CUX1, UBAP2L, RANBP2, POGZ, PHC1, SRRM2, NUP214, NUP153, LPP, SPART, ZHX3, CANX, CTTN, KRT18, TEAD3, PML, NCOR2, ADRM1, NFRKB, NASP, SEC16A, CAD, ADNP, MAP4, PHC3, ZHX2, CCSER2, MGA, SRSF4, SEL1L, RFX5, SUPT6H, ELF2, NCOA6, YTHDF1, STAP2, PRRC2C, ATXN1L, NRBP1, CBL, WNK1, DYNC1LI1, IRF2BP2, HNRNPU, FOXK2, MAFK, RPRD2, ANKHD1, NIFK, FTSJ3, PLIN3, HCFC1, UBN2, KDM6A, AHNAK, VDAC2, TOX4, NCOR1, KRT8, RRP1B, QKI, PABPC4, RBM27, FIP1L1, GMPR2, ZFYVE16, PEX11B, STAT1, FASN, TASOR2, KRT13, PUM2, KRT19, ANK3, TAB2, ARID1B, CDKN2AIP, TRIP6, TOB1, MIDEAS, PUM1, NCOA3, NPEPPS, PDLIM5, YTHDF3, RTF1, TMPO, EIF4G1, UBAP2, COMT, LMO7, IRS1, SON, XRN1, DSP, EMSY, PRKCSH, SFSWAP, SIX4, GATAD2B, TTN, RBM14, FNBP4, NUCB2, SEC24B, TAF4, SH3RF1, CACUL1, TRIM33, ATP6V1A, ZYX, STT3B, TPRN, PCBP1, MATR3, RBM12, BMI1, RGPD3, MAVS, QSER1, CLIP1, EMD, TAF9, ATF7, SMG7, ZFR, ZC3H14, DOCK5, ELF1, SDK2
Column: ac2c04779_si_002.xlsx-Unique_co-translational-Unnamed_2
Caption: ac2c04779_si_002.xlsx

Genes (974): HSPH1, ZNF185, MIDEAS, UTP6, CAMLG, PPP1R12A, SUGP1, COG3, DCAF1, SPEG, MYH9, BAG3, WAC, HTATSF1, NUCB2, TEX2, PRRC2C, GFRA1, CDK12, TAB1, EWSR1, PRKCD, ANKRD17, TSC22D2, TUBA3C, IRF2BP2, BET1, DLGAP4, ZNF462, HS1BP3, SASS6, NOL4L, ITSN2, GPD2, PCNP, LRBA, KCMF1, GSTM3, ASMTL, HACL2, ICA1, NACC1, MED15, ANXA7, GTF3C1, B3GALNT1, ANO6, CDKN2AIP, INPP4B, GCN1, APTX, IRGQ, CREM, ESYT1, TUBGCP2, GMEB2, PPP1R3D, HNRNPR, MMS19, UBE3A, STK10, REPS1, CCDC120, PI4KB, SUCLG2, FAF2, GOLGA3, TSPYL5, GRHL2, RRP1, GMPR2, VRK3, TEAD3, CEP78, ZYX, PXN, TCF25, PES1, SLC30A6, RPS6KB1, MTDH, NFKB2, CNOT10, LARP4B, TXNDC5, LTBP1, NIFK, KLHDC4, USP7, ARNT, SCML2, GART, LASP1, PLIN3, CHPF2, CNOT4, XRN2, QRICH1, YAP1, EP300, COQ3, CENPV, ATF2, ARHGEF5, PTPN1, RSBN1L, ZFR, PNKD, NCBP1, ARFGAP3, PTPN23, CEP44, ARHGEF7, CFL1, HNF4A, PHF21A, XPO5, PPM1G, DDX42, OGA, RBM12B, GBF1, BRD2, TCEAL4, SOX2, HCFC2, SART1, TSEN54, TNK2, FASN, FOXP4, ESS2, SEC24B, TOM1L2, EPB41L1, FADD, SLC19A1, CHERP, NCOA5, MSRB2, USO1, PGRMC1, PRKDC, TMEM209, VPS13B, NUP107, EEF1G, CXorf38, GOLGA4, SPTLC1, MAFK, RACGAP1, STRBP, TSEN15, TOX4, HDAC1, TMPO, ZNF362, KLF4, UBR4, SEC24A, SOX13, ERLIN2, ANK3, TMEM175, ARHGAP32, PDLIM5, TPR, MPHOSPH10, PRDX2, MLLT10, SPTBN1, PUM2, PGRMC2, CUX1, UBXN4, LANCL2, OFD1, ATG16L1, BBX, SRP9, FAM193A, AGFG1, RBM33, SAP30BP, PRORP, ARID1A, BSDC1, TTC1, GMEB1, HSPA4, FHIP2A, EPB41L2, ZBTB40, SMCHD1, NCK1, CBX8, IRF2BP1, PAPOLA, FTSJ3, CREB1, TBC1D5, ANAPC1, MLXIP, POP1, AKAP1, TXLNG, ZHX3, NUDT8, FOXP1, IRX4, STAT3, CRKL, ARMCX3, SRCAP, RPN1, PTPN11, DIDO1, OXR1, UFD1, CLN3, SEC13, SLC22A7, PRDX1, LARP1, TAB2, SACK1B, PUM1, EDC3, CAPZB, PDE4DIP, CDV3, MRO, ZFHX4, ARFGAP2, CPD, EIF4G1, IRF2BPL, SURF6, FAM120A, RBM7, LRRFIP1, TFE3, ZFYVE16, INF2, RAB5C, NFKB1, STAP2, AIMP2, BAZ2B, KNL1, NIPBL, MTMR1, GABPA, ARHGAP35, GATA2, ARID3A, EPRS1, MAML1, FLNA, ACLY, MGME1, ZNF773, HNRNPF, SPEN, CD80, ADK, OTULIN, UBE2V1, NR2C2, MCM3AP, LRIF1, TASOR, AGO2, GATA4, PLCE1, PCDHAC1, MTMR12, BAZ1B, GPR173, ATXN2, SCYL2, DCK, CTNND2, GTF2I, OTUD4, HELZ, RRP1B, RARS2, PCF11, MARK3, C1RL, PCBP1, NUCB1, SMG7, ELP1, HCFC1, HMOX2, KYAT1, TLE3, ASCC3, TET3, FNBP4, HSPB1, INTS12, FITM2, ASXL2, MAX, ADAR, ILF3, VDAC2, GIGYF2, SUPT6H, CLIP1, CEP170B, AAK1, IBA57, CORO1C, CBX5, PRRC1, PRKD2, MBOAT7, PRRC2B, CMTR1, ALDOA, LIMD1, MUC3B, RPS2, ALMS1, KCTD18, WAPL, ANAPC5, EPS15, ATAD1, MRTFB, FLAD1, PSMD2, LDLR, RTN4, MIA3, ARFGAP1, HPRT1, UBAP2L, MAVS, SFN, LIN54, SPINK5, AKAP8L, TANC1, PICALM, NASP, OSGEPL1, METTL13, EIF3D, NACA, TDRKH, MUC5B, SNRPA, GSTM4, TRMT1L, ABCF3, ARHGEF2, CREBBP, ATG9A, KANSL3, AGRN, CNPY3, POU2F1, PPP5C, RIF1, NUMA1, CKAP5, BAG6, BORA, CBLL1, BRD8, CEBPB, KRT18, TAF9, PELP1, VPS11, DDX20, CPSF6, GDPD3, SPTBN2, IRS1, F3, PREX1, HGS, SNX27, CASP6, RBMXL1, HSPBP1, STAT1, TPD52L2, SEC16A, FOXC1, UBQLN2, PHC3, GFPT1, FOXO3, HYOU1, PSAP, MRM3, WIPF2, SNU13, ZMYND8, TRIM24, TROAP, SMNDC1, LPP, MICALL2, UBN1, CIC, GLCCI1, STK24, NAA16, BLVRA, NBAS, ATXN1L, DNPEP, PRR12, UNC45A, PPP2R1A, ZFAND2B, ZFHX3, TICRR, PHF12, BAK1, ZW10, EDC4, HTT, ZHX1, AKR1A1, BICRA, PTPN12, GATAD2B, HMGCS2, XYLT2, SLC25A13, MAPKAPK3, TNPO3, TRMT10C, PRMT1, RPRD2, ELF2, GLMN, HLA-A, PLEKHA5, PROSER1, EEF2, RPL10, AP1G1, SVIL, PEX11B, DIAPH1, NFRKB, TK1, BPTF, LMNA, CLINT1, SRP68, RPLP0, CAAP1, SLC4A1AP, FUBP3, HNRNPU, SMPD2, BCCIP, GATAD2A, MUC1, AKT2, RPLP1, TERB1, EXOC6B, TSN, DNMT1, RBM14, CUL4B, MAP1B, SH3RF1, STAU1, MITF, CTSD, ZNF512B, BUB3, GOLGA5, HNRNPA2B1, NFIB, PDLIM7, MACO1, SLC35B2, LIN28A, DNAJC14, RGPD3, PPP6R1, ZNF638, SRGAP1, RBM12, SIX4, ADO, PSME3, SLC12A9, MGA, MRPL39, AHDC1, PCBP3, ANLN, TRAPPC12, PSMD12, AFTPH, PTDSS1, SPATA2, MED14, USP15, CAPZA2, SCAF8, KANSL1, TLE4, JMJD1C, AVL9, RBMXL3, CBL, HECTD1, CGREF1, SCYL1, CACYBP, MATR3, BCAS1, SYNPO2, HADHA, OVCA2, CTSH, HIVEP2, SEMA3G, DDX24, ATXN7L3B, COIL, TNRC6C, KRT8, ENG, ARRB1, ELF1, DCBLD2, PITHD1, GIT1, NRBP1, HIVEP1, CNOT2, SF3A3, MAP4, CSRP1, FAM120C, ARID1B, ZBTB21, N4BP1, TRAF2, DHX36, SFPQ, EXOSC10, KCNK1, HEATR6, PCBP2, CTSZ, ATF7, KRI1, ERC1, DDB2, ZNF318, YTHDF3, ACD, HGH1, VCPIP1, TRPS1, AKAP9, HDHD5, IFIT3, SPINT2, PHACTR4, PDS5A, TAF4, LRPAP1, RANBP1, NR3C1, VEZF1, U2SURP, GNB2, MCCC2, RFX5, NVL, TMEM192, AHNAK, FOXA1, JUND, C6orf132, RSRC2, SH3BP1, RFX1, SCRN1, HECW2, KMT2A, CAPRIN1, MKI67, WDR4, SYTL2, EIF2B4, KLHDC10, EPPK1, GRHL1, PAXBP1, TACC3, YES1, MAN1B1, ZNF804A, LAGE3, NR2F6, SKIC2, BORCS6, ERP44, BOLA1, COBLL1, ACTN1, CASZ1, SON, SH3GL1, ROGDI, TRIM33, NOC3L, NUP153, MEPCE, RPTOR, RSBN1, TCF20, DYNC1LI1, RRP12, RUFY1, SEC31A, YEATS2, DOCK5, ZNF512, STIP1, CRTC2, CHMP5, CAPN7, SMOC1, KHSRP, AKAP8, TTC39A, NT5C2, SEL1L, RAE1, NCOR1, PMPCB, NUP35, ANKHD1, ZNF219, EGR1, TXNDC12, AKAP13, EP400, STK39, TBC1D9B, UBR7, BPNT1, INPPL1, YTHDF1, PRDX3, RSRC1, TP53BP1, ATP2C1, USP10, PLRG1, STIM2, MIMS2, CDK13, TOM1L1, CNN2, PRCC, PARD6B, EVC, VDAC3, SPATS2L, BCL9L, ADNP, CACUL1, GORASP2, ANKRD40, STAT5B, NAA15, NOP56, PABPC1, SLC7A1, NFATC2, COG7, MOB4, TRIM26, FOXK1, ACIN1, UTRN, POM121C, CANX, QSOX1, TNRC6A, BCL9, ZNF148, SRPRB, RC3H2, ZNF281, NUP214, ATAD2, UBAP2, AKAP11, GIT2, DTX3L, ZNF507, NEDD1, TRIM25, NSUN2, TRIM23, MGAT2, TMOD3, USP29, CXXC5, PRSS23, MPZL1, EIF3M, DNM1L, RASA3, RGS9, TAPT1, ATP6V1A, PTBP1, TLE1, CRTC3, BCOR, NCOA3, MEF2A, CCM2, ATXN2L, KNOP1, SAMHD1, HIPK1, HOXA5, ALG13, TANC2, BZW2, ZNF554, DNAJC1, GRSF1, ITGB4, WASHC2A, SIPA1L1, ZNF280C, GATA3, SPAG7, PML, SDC4, RRS1, TSKU, ARF4, XRCC1, UBE4A, C19orf47, PSME1, PTPRK, DMAP1, DTNB, HSPA4L, MAP3K6, MYBBP1A, NUDCD1, MVD, SPART, CAMSAP3, COMT, ZCCHC8, TBX2, ENAH, ZNF687, ATXN1, WNK1, ZC3H14, UBE2E2, GRPEL1, PPP1R12B, VRK1, PHF3, ZNRD2, GOLGA2, BOP1, HNRNPL, JUP, RERE, ZNF770, SHANK2, MROH1, TPRN, SLK, ZFPL1, DICER1, GALNT2, KDM3B, TOB1, RAPH1, DNMBP, CHD4, ARID2, CTTN, SETD1A, HAUS6, YLPM1, AHCTF1, ZHX2, AGFG2, GAPVD1, WNK2, TAP2, BIRC6, PYGB, MCMBP, PRR14, ZC3H11A, LCN2, PRPF38B, MAGEC3, CAD, EMD, OAS3, TAF4B, FARSB, XRN1, TNRC6B, SBNO1, PLPBP, PHC1, ELAC2, SARNP, XXYLT1, NCOA6, TJP1, RBFOX2, LMO7, DYNC1H1, TOR1AIP2, DPH2, MECP2, OSBPL2, ATF1, SNTB2, PHAX, TUBA1B, ZC3H4, LEMD3, DSP, USP32, CDK14, TRIP11, DNAJC17, GRP, UBN2, PALLD, YIF1B, SRGAP2, EMSY, FKBP15, FRS2, PIGX, TASOR2, LCOR, RRBP1, NHSL3, DDX17, TRPM6, DCTN4, TAF6, EPC2, NAA10, NCOR2, LRWD1, NCAPD2, GOLGB1, SRRM2, RBM10, RBM26, NAV2, CNOT12, TBL1X, TSC22D1, HUWE1, MYT1L, TMLHE, FIP1L1, HNRNPK, RTF1, AMPD2, RPP30, PPM1D, CNOT1, EIF5A, ZNF24, TAF9B, SP2, KMT2D, TRIP6, NFIA, XPO1, ARNT2, PHF1, NUFIP2, KMT2C, FOXK2, BMS1, BCL7B, SUPT5H, CBX3, OCIAD2, PRKCSH, JUNB, SYNJ1, TOB2, CTCF, COPB1, PCYT1A, GOLPH3L, ZNF592, RANBP2, AHCY, NT5DC1, SCLY, CHD8, SHTN1, FLNB, KDM6A, GPHN, HK1, CAMSAP2, TRUB1, TBL3, POF1B, HNRNPA1, RREB1, COL1A2, POGZ, QSER1, TOE1, ADRM1, ATF7IP, FOSL2, RBM27, LATS1, ZMYM4, RAD23B, PDLIM1, LRRC59, RPL18A, GMPS, CARD19, GSE1, NOP58, MEF2D, EIF4G3, HSD17B10, STX17, FLYWCH2, KRT19, PODXL, DSG2, PRAG1, CAST, TFRC, TP53BP2, FAM8A1, CDK8, STOML2
Column: ac2c04779_si_003.xlsx-Total_O-GlcNAc-Unnamed_1
Caption: ac2c04779_si_003.xlsx

Paper: PMC9996615
